Paper: PMC8105379 (part 4 of 4)
Source: Rummagene, which extracts columns of genes from supplementary tables. Genes are given as human symbols even where the study used another organism, and not in the table's order.

Column: 41467_2021_22627_MOESM6_ESM.xlsx-Fig_6b-hgnc_symbol; 41467_2021_22627_MOESM6_ESM.xlsx-Supplementary_Fig_10a-hgnc_symbol
Genes (2264): A2M A2ML1 AARD ABCA1 ABCA4 ABCA8 ABCB1 ABCB11 ABCC3 ABCC6 ABCD2 ABLIM3 ACADL ACOT11 ACOT12 ACP3 ACP5 ACSBG1 ACSF2 ACSL4 ACSS1 ACSS3 ACTA2 ACTC1 ACTL8 ACTN2 ADA2 ADAM29 ADAM33 ADAM9 ADAMTS14 ADAMTS15 ADAMTS16 ADAMTS3 ADAMTS4 ADAMTS8 ADAMTS9 ADAMTSL1 ADAMTSL3 ADCY2 ADCY4 ADCYAP1 ADCYAP1R1 ADGRB2 ADGRB3 ADGRE2 ADGRF1 ADGRV1 ADH1C ADH7 ADIRF ADORA1 ADORA2B ADRA1A ADRA1B ADRA1D ADRA2A ADRB2 AEBP1 AGO1 AGPAT2 AGPAT3 AGT AHNAK AHR AK4 AKAP14 AKAP19 AKR1E2 ALCAM ALDH1A2 ALDH1L1 ALDH3B1 ALDOC ALG10B ALK ALOX5 ALPK2 ALPL ALX4 AMBP AMER2 ANGPT1 ANGPT4 ANGPTL1 ANGPTL4 ANKFN1 ANKRD18B ANKRD22 ANKRD30A ANKRD30B ANKRD30BL ANKRD34B ANKRD44 ANKRD45 ANKRD53 ANKRD55 ANKUB1 ANO1 ANO4 ANOS1 ANXA13 APCDD1 APCS APOB APOBEC3B APOBEC3C APOBEC3F APOBEC3G APOC1 APOE APOL1 APOL2 APOL3 APOL4 APOL6 AQP1 AQP4 AQP6 ARAP2 ARHGAP18 ARHGAP20 ARHGAP24 ARHGAP25 ARHGAP30 ARHGAP31 ARHGAP36 ARHGAP42 ARHGEF37 ARHGEF4 ARHGEF6 ARID3A ARID3B ARID3C ARID5B ARL9 ARMC3 ARPC4-TTLL3 ARPIN-AP3S2 ARPP21 ARSF ART3 ARX AS3MT ASIC1 ASPA ASPN ASTN2 ATG9B ATL3 ATOH1 ATP10A ATP10B ATP11C ATP1B2 ATP2A3 ATP2B2 ATP2B3 ATP6V0C ATP6V1B1 ATP8A1 ATP8B1 ATP8B3 AVIL B2M B3GALNT1 B3GALT5 B3GNT8 B3GNT9 B4GALNT3 BAIAP3 BATF2 BBOX1 BCAN BCAS1 BCKDHA BCL11A BCL11B BCL2L14 BCL6 BEND4 BEST1 BGN BHLHE40 BHLHE41 BLID BLVRB BMAL1 BMF BMP2 BMP3 BMP6 BMP7 BMPER BOC BRINP3 BST2 BTLA BTN2A2 BTN3A2 BTN3A3 BTNL9 C10orf67 C11orf87 C11orf96 C12orf42 C13orf42 C16orf54 C16orf82 C16orf89 C18orf32 C1QL1 C1QL3 C1QL4 C1QTNF2 C1QTNF7 C1R C1S C1orf54 C20orf203 C20orf96 C2CD4A C2CD4B C2orf72 C3orf52 C4orf36 C6orf118 C7 C7orf57 C9 CA10 CA12 CA14 CA2 CA3 CA4 CA8 CABP2 CACNA1A CACNA2D3 CACNB2 CACNG5 CACNG8 CADM1 CADM2 CADM3 CADPS2 CALB2 CALCB CALCRL CALHM4 CALN1 CALY CAMK2A CAMK2B CAPG CAPN12 CAPN14 CARD10 CARD16 CARMIL1 CARNS1 CASP1 CASP10 CASP4 CASP7 CASQ2 CASZ1 CATSPERB CATSPERD CBLN2 CBLN4 CBR3 CCBE1 CCDC102A CCDC110 CCDC152 CCDC170 CCDC172 CCDC198 CCDC33 CCDC60 CCDC68 CCDC80 CCDC85A CCDC9B CCIN CCKAR CCKBR CCL25 CCN3 CCN4 CCN5 CCNB3 CCNDBP1 CCNE2 CCR7 CD109 CD163L1 CD180 CD22 CD247 CD28 CD302 CD3G CD4 CD44 CD55 CD58 CD69 CD7 CD82 CD83 CD84 CD86 CD8A CD9 CD96 CD99 CDC14A CDC42EP2 CDC50B CDCA5 CDCA7L CDH1 CDH10 CDH11 CDH12 CDH15 CDH18 CDH19 CDH20 CDH23 CDH3 CDH5 CDH7 CDH8 CDH9 CDHR1 CDKN1A CDKN1C CDKN2A CDKN2B CDKN2C CDX2 CEACAM8 CEBPD CECR2 CELF2 CELF4 CEMIP CENPM CEP135 CER1 CERKL CES1 CFAP107 CFAP126 CFAP157 CFAP20DC CFAP221 CFAP52 CFAP54 CFAP58 CFAP65 CFAP74 CFAP99 CFH CFHR1 CFI CFLAR CH25H CHAC1 CHAT CHD5 CHKB CHMP2B CHODL CHRDL1 CHRFAM7A CHRM1 CHRM3 CHRM5 CHRNA2 CHRNA3 CHRNA5 CHRNA6 CHRNA9 CHRNB4 CHST2 CHST3 CHST6 CHST8 CHSY3 CIART CIBAR2 CIITA CILP CIMAP3 CKLF-CMTM1 CLDN1 CLDN11 CLDN16 CLDN19 CLDN5 CLEC2A CLEC2B CLEC2L CLEC3A CLEC4D CLEC4F CLEC7A CLMP CLRN1 CLU CLUL1 CMBL CMKLR2 CMPK2 CNGA3 CNGB1 CNMD CNST CNTN1 CNTN2 CNTN3 CNTN4 CNTN5 CNTN6 CNTNAP4 COBLL1 COL10A1 COL11A1 COL13A1 COL14A1 COL15A1 COL16A1 COL17A1 COL19A1 COL1A1 COL1A2 COL21A1 COL22A1 COL23A1 COL24A1 COL27A1 COL28A1 COL4A3 COL4A4 COL4A5 COL5A1 COL5A3 COL6A2 COL6A3 COL6A6 COL8A2 COL9A1 COL9A3 COLEC10 COMP COPZ2 CORO2A CORO6 COTL1 CP CPA4 CPA5 CPLX1 CPM CPNE2 CPNE4 CPNE5 CPNE8 CPT1A CPXM2 CRABP2 CRH CRHBP CRHR1 CRHR2 CRIPTO CRX CRYAB CRYBA1 CRYM CRYZL2P-SEC16B CSF1 CSF2RA CSGALNACT1 CSMD1 CSPG4 CSPG5 CSRNP1 CTNNA3 CTRC CTSO CTSV CTSZ CTXND1 CUBN CX3CL1 CXCL12 CXCL14 CXCL16 CXCL3 CYBRD1 CYGB CYP19A1 CYP1A1 CYP1B1 CYP24A1 CYP26A1 CYP26B1 CYP2J2 CYP39A1 CYP3A5 CYS1 CYSLTR1 DAB2 DACT2 DAW1 DAZL DBH DBX2 DCD DCDC1 DCDC2 DCLK2 DCLK3 DCT DDAH1 DDC DDIT4L DDN DDO DDR1 DDR2 DDTL DDX60 DDX60L DENND1C DENND2C DENND3 DHRS3 DIPK1C DIPK2A DIRAS2 DKK1 DKK3 DLEC1 DLEU7 DLGAP2 DLL4 DMD DMKN DMRT1 DMRT3 DNAAF1 DNAH10 DNAH11 DNAH7 DNAI3 DNAJB5 DNASE2 DOCK2 DPEP1 DPP10 DPY19L1 DRC1 DRC3 DRC7 DRD1 DRD2 DRD3 DRD5 DRGX DSC1 DSC2 DTHD1 DTNBP1 DTX3L DUOX1 DUOX2 DUSP10 DUSP2 EBF3 ECHDC2 ECRG4 ECT2L EDN1 EDNRA EDNRB EEF2KMT EFCAB12 EFCC1 EFEMP2 EFHC2 EFHD1 EFNA1 EGFL6 EGFR EGR2 EHD2 EIF2S3B EIF4EBP1 ELAVL4 ELFN2 ELMOD1 ELN EMCN EMILIN1 EMILIN3 EMP1 EMP3 EN1 ENC1 ENG ENKUR ENO3 ENOX2 ENPP2 ENTPD1 ENTPD3 ENTPD8 ENTREP1 EPAS1 EPB41 EPB41L3 EPB41L4A EPCIP EPDR1 EPHA3 EPHA5 EPHA6 EPHA8 EPHX4 EPS8 EPS8L1 EPSTI1 ERAP2 ERBB3 ERBB4 EREG ERG ERN2 ERVW-1 ESCO2 ESR1 ESRP1 ESYT3 ETV1 ETV3L EVA1A EVA1C EYA1 EYA2 EYA4 EYS EZR F10 F11 F13A1 F2 F2RL1 F2RL2 F3 FABP3 FABP4 FABP6 FABP7 FAIM FAM107A FAM110C FAM111A FAM114A1 FAM135B FAM163A FAM163B FAM178B FAM181A FAM181B FAM184B FAM20A FAM216B FAM43A FAM43B FAM50B FAM78B FAM81A FAM81B FAM86B1 FAM86B2 FAM89B FAM9A FAM9B FAM9C FANK1 FAP FAS FAT2 FAXDC2 FBLN5 FBXL7 FBXO32 FCGRT FER1L6 FEV FEZF1 FEZF2 FFAR2 FGD5 FGF1 FGF10 FGF11 FGF13 FGF14 FGF18 FGF19 FGF20 FGF23 FGFR3 FGL2 FHAD1 FHL2 FIBIN FIGNL2 FKBP10 FKBP1C FLRT2 FLT1 FLVCR2 FMC1 FMO1 FMO2 FMO4 FN1 FNDC11 FNDC5 FNDC9 FOXA1 FOXA2 FOXB1 FOXF2 FOXG1 FOXJ1 FOXP2 FOXS1 FREM1 FRMD7 FRRS1 FRZB FSIP2 FST FSTL4 FSTL5 FXYD3 FXYD5 FYB2 FZD1 FZD10 FZD5 FZD7 GAB2 GABARAP GABBR2 GABRA1 GABRA3 GABRA5 GABRE GABRG1 GABRG2 GABRP GABRR1 GAD1 GAD2 GALNT17 GALNT5 GALNT6 GALNT9 GALNTL6 GALP GARIN4 GAS6 GASK1B GATA3 GATA5 GATM GBGT1 GBP1 GBP2 GBP3 GBP4 GBP5 GC GDA GDF11 GDF3 GDPD2 GEM GFAP GGTA1 GHR GIP GJA1 GJA10 GJB2 GLB1L3 GLDN GLIPR2 GLIS2 GLIS3 GLP1R GLRA1 GLRA3 GMPPB GMPR GNG10 GNG12 GOLGA8N GOLGA8R GOLGA8S GP2 GPC3 GPC5 GPM6A GPNMB GPR139 GPR141 GPR142 GPR149 GPR158 GPR176 GPR20 GPR21 GPR22 GPR26 GPR37L1 GPR39 GPR6 GPR61 GPR68 GPR82 GPR83 GPR85 GPR88 GPRC5A GPRC5C GPRIN3 GRAMD1C GRAMD2B GRB14 GREB1 GREB1L GREM1 GREM2 GRHL2 GRHL3 GRIA2 GRID2 GRIK3 GRIK4 GRIN1 GRIN2B GRIN2D GRM1 GRM2 GRM3 GRM5 GRM6 GRM7 GRM8 GSC GSE1 GSG1 GSG1L GSTA1 GTF2H4 GUCY1A2 GUCY1B1 GXYLT2 H1-0 HAPLN1 HAPLN3 HAS1 HAS2 HAS3 HAVCR2 HCRTR1 HDAC10 HEATR5A HEG1 HEPACAM HERC5 HERC6 HES1 HES5 HEY2 HFE HGF HHLA1 HIC1 HKDC1 HLA-A HLA-B HLA-DPB1 HLA-DRA HLA-E HMCN2 HMGA1 HMOX1 HMX2 HMX3 HNMT HOATZ HOGA1 HOMER3 HOPX HOXA1 HOXA10 HOXA11 HOXA7 HOXB1 HOXB2 HOXB3 HOXB4 HOXB5 HOXB6 HOXC10 HOXD1 HOXD10 HOXD11 HOXD3 HOXD4 HOXD9 HP HPCAL4 HPDL HPR HR HRC HRH1 HS3ST3B1 HS6ST3 HSD11B2 HSD17B2 HSD17B3 HSDL2 HSPA1A HSPA1L HSPA2 HSPB1 HTR1E HTR2A HTR3A HTR7 HTRA1 HVCN1 HYDIN HYLS1 ICAM4 ICOSLG ID1 ID3 ID4 IDO1 IFI16 IFI35 IFI44 IFI44L IFI6 IFIH1 IFIT1 IFIT2 IFIT3 IFITM1 IGDCC3 IGF1 IGF2BP1 IGFBP5 IGFBP7 IGFBPL1 IGFL2 IGFL3 IGFL4 IGFN1 IGSF10 IGSF11 IGSF21 IGSF5 IL10RA IL13RA1 IL16 IL17RC IL1A IL1R1 IL1RAP IL1RAPL1 IL1RAPL2 IL20RA IL32 IL33 IL7 ILDR2 IMPA2 IMPG1 INHA INHBA INHBB INPP4B INPP5D INSC INSL3 INSRR INSYN2A INSYN2B IP6K3 IQGAP2 IQSEC2 IQUB IRAK3 IRF5 IRF6 IRS2 IRX3 ISL1 ISLR ISM2 ITGA11 ITGA9 ITGB4 ITGB5 ITGB6 ITGB8 ITGBL1 ITIH5 ITK ITM2A ITM2C ITPKB ITPR2 ITPRID1 ITPRIP ITPRIPL2 JADE2 JAKMIP3 JCAD JHY KANK2 KANK4 KASH5 KBTBD12 KCNAB1 KCNB2 KCNC2 KCND1 KCNE1 KCNE4 KCNE5 KCNF1 KCNG4 KCNH2 KCNH6 KCNH7 KCNJ10 KCNJ12 KCNJ13 KCNJ16 KCNJ2 KCNJ5 KCNJ8 KCNK1 KCNK12 KCNK17 KCNK4 KCNK5 KCNK6 KCNK9 KCNMB2 KCNN3 KCNQ3 KCNQ4 KCNQ5 KCNS1 KCNS2 KCNS3 KCNV1 KCP KCTD12 KCTD16 KCTD4 KDELR3 KIAA0040 KIAA0319 KIAA2012 KIF26A KIRREL3 KL KLB KLF2 KLF4 KLF5 KLF9 KLHL35 KLK6 KLRK1 KMT5C KRT17 KRT8 KRT9 KRTAP5-4 L3HYPDH L3MBTL4 LAIR1 LAMA2 LAMA3 LAMA4 LAMB2 LAMB3 LAMP5 LAPTM5 LCN9 LCNL1 LDB2 LDB3 LEFTY1 LFNG LGALS1 LGALS3 LGI1 LGI3 LGI4 LGR5 LHFPL3 LHFPL6 LHX8 LIF LIFR LILRA5 LIMCH1 LIMK1 LIN28A LIN28B LINGO2 LIPG LIPH LITAF LIX1 LKAAEAR1 LMO1 LMO2 LMX1A LNX1 LOX LPAR1 LPAR3 LPAR4 LPIN3 LPL LRAT LRFN2 LRFN5 LRIG1 LRIG3 LRP4 LRRC17 LRRC2 LRRC32 LRRC52 LRRC53 LRRC55 LRRC75A LRRC8E LRRCC1 LRRK1 LRRK2 LRRN2 LRRTM1 LRRTM2 LRRTM3 LRTM1 LTBP1 LTBP2 LTBP3 LTBP4 LUM LUZP2 LY6H LYLDT1 LYPD1 LYPD6 LYPD6B MAB21L1 MAB21L2 MACC1 MAEL MAFA MAFB MAG MAGEA11 MAGEL2 MAGT1 MAK MAL2 MALL MALT1 MAML2 MAMLD1 MAN1C1 MAOB MAP3K13 MAP3K19 MAP3K21 MAP3K8 MAP6D1 MAP7 MARVELD3 MASP1 MAST4 MBNL3 MBOAT1 MC2R MC4R MCF2 MCOLN2 MCOLN3 MCRIP1 MCTP2 MCUB MDFI MDFIC MDP1 MEFV MEGF10 MEGF11 MEGF6 MELTF MEOX1 MESP1 MEST MFAP2 MFAP4 MFGE8 MFNG MGAM2 MGAT4C MGLL MGP MICAL2 MID1IP1 MID2 MIF MINAR2 MITF MKX MLC1 MLN MLXIPL MME MMP1 MMP14 MMRN2 MNS1 MOGAT3 MORN5 MOV10L1 MOXD1 MPPED2 MPZ MR1 MRGPRX3 MRO MRPL12 MS4A10 MS4A4E MSC MSR1 MSX1 MSX2 MT3 MTMR7 MTNR1B MTTP MTUS1 MTUS2 MUC19 MUC3A MX1 MXRA5 MYBL1 MYBPC2 MYBPH MYBPHL MYCN MYCT1 MYL1 MYL11 MYLK3 MYO15B MYO16 MYO1E MYO3A MYO3B MYO5B MYO5C MYO7B MYOCD MYOZ1 MYOZ3 N4BP2L1 NAALADL1 NACC2 NADK2 NALCN NANOG NANOGP8 NANOS3 NAT16 NAV2 NBL1 NBPF4 NCOA3 NDP NDST3 NDST4 NDUFB8 NECAB1 NEFM NEK6 NEURL1 NEUROD1 NEUROD2 NEUROD6 NEUROG1 NEUROG2 NFATC1 NFATC4 NFIA NFIB NFIC NFIX NGB NGFR NHLH1 NHLH2 NHLRC1 NHLRC4 NHSL2 NIBAN1 NIPAL2 NKAIN3 NKD2 NKX1-1 NKX1-2 NKX2-2 NKX2-5 NKX3-2 NKX6-3 NLRC5 NMB NMBR NMI NMNAT3 NMS NOS1 NOS1AP NOS3 NOTCH1 NOTCH3 NOTUM NPAP1 NPAS2 NPAS3 NPC1L1 NPFFR1 NPIPA8 NPPA NPPB NPR1 NPR2 NPY NPY1R NPY2R NPY5R NQO1 NR1H4 NR1I3 NR2F1 NR3C2 NR4A1 NR4A3 NR5A2 NR6A1 NRG4 NRIP1 NRIP3 NRK NSG2 NSUN7 NT5C1A NTM NTN1 NTNG1 NTRK1 NTRK2 NTRK3 NTSR1 NUGGC NUPR1 NWD1 NXF3 NXPH1 NXPH2 NXPH4 NYNRIN OBSCN ODAD2 ODAPH OGN OLFM4 OLFML1 OLFML2A OLIG1 OLIG2 OMD OMG OMP ONECUT1 ONECUT2 OPCML OPN1SW OPN5 OPRK1 OPRM1 OR1F1 OR52N4 OSBPL10 OSMR OSR1 OSR2 OTOGL OTOL1 P2RX3 P2RX7 P2RY1 P2RY14 P4HA1 PABPC4L PACRG PACSIN1 PACSIN3 PADI2 PAH PAK6 PALM2AKAP2 PALM3 PALMD PAM PAMR1 PAPLN PAPSS2 PAQR9 PARD3B PARP12 PARP14 PARP9 PARVA PARVG PATJ PAX8 PBXIP1 PCBP3 PCBP4 PCDH10 PCDH17 PCDH18 PCDH8 PCDH9 PCDHA11 PCDHB1 PCDHB8 PCED1B PCGF5 PCK1 PCK2 PCLAF PCOLCE2 PCP4 PCP4L1 PCSK1 PCSK2 PDE1A PDE3A PDE4A PDE4B PDE4D PDE6A PDE6B PDE7B PDE8B PDGFC PDGFD PDGFRB PDGFRL PDIA2 PDIA5 PDK4 PDLIM3 PDXP PDZRN3 PEA15 PEG3 PENK PET100 PET117 PEX5L PGCKA1 PGM5 PHEX PHF21B PHF24 PHGDH PHOX2A PHOX2B PI15 PID1 PIGR PIP5K1B PIRT PITPNM3 PIWIL1 PKD2L1 PLA2G3 PLA2G4A PLA2G7 PLA2R1 PLAAT4 PLAAT5 PLAC9 PLAT PLB1 PLCE1 PLCXD3 PLD5 PLEK2 PLEKHA2 PLEKHA4 PLEKHA6 PLEKHA7 PLEKHG1 PLEKHG4B PLEKHG5 PLEKHH2 PLOD2 PLP1 PLP2 PLPP3 PLPPR4 PLPPR5 PLSCR3 PLSCR4 PLTP PLXDC1 PLXDC2 PLXNB3 PLXNC1 PMEL PMF1-BGLAP PMFBP1 PMP2 PMP22 PNCK PNMA5 PNOC PNP PODN PODXL POGLUT3 POSTN POU2F3 POU3F3 POU4F1 POU4F2 POU5F1B PPARGC1A PPFIBP2 PPIC PPP1R14A PPP1R1B PPP1R3B PPP1R3C PPP1R42 PRB2 PRCD PRDM8 PRELID2 PRELP PRICKLE2 PRKG1 PRKG2 PRLR PRMT8 PRND PROC PROCA1 PROCR PRODH PROKR1 PROM1 PROX2 PRR16 PRR27 PRR5L PRRG3 PRRG4 PRRX1 PRRX2 PRSS12 PRTFDC1 PRTG PSD4 PSG2 PSMB8 PSMB9 PSORS1C1 PSRC1 PSTPIP1 PTCHD1 PTER PTGDR2 PTGDS PTGER2 PTGER3 PTGER4 PTGFR PTGFRN PTGS1 PTGS2 PTH1R PTH2R PTHLH PTK7 PTN PTPRK PTPRM PTPRR PTX3 PXDC1 PYCARD PYGM QKI QPRT RAB20 RAB27B RAB29 RAB31 RAMP3 RANBP3L RARA RARB RASD1 RASD2 RASGRF2 RASGRP1 RASGRP3 RASL11B RASSF10 RASSF9 RAX RBM24 RBM43 RBM46 RBM47 RBP1 RCAN1 RCOR2 RDH10 RELN REM2 RERG RET REV3L RFPL1 RFTN2 RFX4 RFX8 RGCC RGS13 RGS6 RHCG RHD RHOD RHOH RHOJ RHPN2 RIIAD1 RILPL2 RIOX2 RIPOR2 RIPOR3 RIPPLY3 RIT2 RNASEL RND2 RNF128 RNF133 RNF144B RNF148 RNF182 RNF222 ROR2 RORB ROS1 RP1L1 RPE65 RPH3A RPH3AL RPL17 RPL17-C18orf32 RPL26 RPRML RPS10-NUDT3 RPSA2 RRAGD RREB1 RSPH1 RSPO1 RTN4RL1 RTP5 RUNX1 RUNX2 RUSC1 RXRG RYR2 S100A16 S100B S1PR1 S1PR3 S1PR5 SACK1H SAG SALL4 SAMD13 SAMD4A SAMD5 SAMD9 SAMD9L SAMSN1 SARDH SATL1 SBK2 SBK3 SBSPON SCARA3 SCD5 SCG5 SCGB3A2 SCIMP SCIN SCML4 SCN11A SCN1A SCN2A SCN4A SCN4B SCN9A SCNN1G SCPEP1 SCRT2 SCUBE1 SCUBE2 SEC14L2 SEC14L5 SEC24D SEL1L3 SELENBP1 SELENOP SELL SEMA3A SEMA3D SEMA3G SEMA5A SEMA5B SEMA6D SERF1A SERPINA1 SERPINA5 SERPINA9 SERPINB6 SERPINB9 SERPINF2 SERPING1 SERPINI1 SERPINI2 SERTM1 SFRP4 SFRP5 SFTPD SFXN5 SGCD SGCG SGCZ SGMS2 SH2D2A SH2D3A SH3RF2 SH3TC1 SHCBP1 SHE SHFL SHISA4 SHISAL2A SHOX SIAH3 SIDT1 SIGIRR SIM1 SINHCAF SIPA1L1 SIT1 SKAP1 SKAP2 SLC10A4 SLC11A1 SLC12A1 SLC12A8 SLC13A1 SLC13A5 SLC14A1 SLC15A1 SLC15A2 SLC16A12 SLC16A4 SLC17A8 SLC18A1 SLC18A2 SLC18A3 SLC18B1 SLC1A3 SLC22A23 SLC22A31 SLC22A4 SLC22A5 SLC22A6 SLC22A9 SLC24A2 SLC24A5 SLC25A18 SLC25A43 SLC25A45 SLC25A48 SLC26A7 SLC28A2 SLC2A10 SLC2A12 SLC2A13 SLC2A5 SLC30A10 SLC30A2 SLC30A3 SLC32A1 SLC34A2 SLC35D2 SLC35F4 SLC39A12 SLC44A1 SLC47A1 SLC47A2 SLC4A10 SLC4A11 SLC4A4 SLC51B SLC52A1 SLC52A3 SLC5A2 SLC5A5 SLC5A7 SLC6A1 SLC6A11 SLC6A18 SLC6A2 SLC6A3 SLC7A10 SLC7A7 SLC8A2 SLC9A9 SLC9C2 SLCO1C1 SLCO2A1 SLFN11 SLFN12L SLITRK2 SLITRK3 SLITRK6 SLN SLX1A SMAD6 SMAD9 SMAGP SMCO3 SMIM1 SMIM34 SMN1 SMOC2 SNAI1 SNAI2 SNCG SNTG1 SOCS2 SOCS3 SORCS2 SOSTDC1 SOWAHA SOX10 SOX13 SOX18 SOX2 SOX6 SOX9 SP110 SP9 SPAG1 SPAG6 SPARC SPARCL1 SPATA18 SPATA31E1 SPATA4 SPATA6L SPATS2L SPDYE1 SPDYE3 SPEF1 SPHK1 SPHK2 SPHKAP SPINK5 SPINK9 SPINT1 SPMIP2 SPN SPNS3 SPOCK2 SPRN SPSB4 SPTB SPTBN4 SPTLC3 SRL SRPX2 SRXN1 SSC4D SSPN SSTR1 SSTR5 ST18 ST3GAL1 ST6GAL1 ST6GALNAC5 ST8SIA4 ST8SIA5 ST8SIA6 STAR STARD13 STARD8 STAT1 STAT3 STAT5A STC2 STEAP1 STEAP2 STEAP3 STEAP4 STING1 STMND1 STOM STOML3 STON1 STRIT1 STX3 STXBP6 STYK1 SULF1 SULT1B1 SULT1C2 SULT1C4 SULT1E1 SUSD2 SV2C SYBU SYN2 SYNC SYNE1 SYNE3 SYNE4 SYNM SYNPO SYNPO2 SYNPR SYPL2 SYT12 SYT13 SYTL2 SYTL4 SYTL5 TAC1 TAC3 TACR1 TACR3 TAFA1 TAFA2 TAFA4 TAGLN3 TANC1 TAP1 TAPBP TBX1 TBX2 TBX20 TBX3 TC2N TCEAL6 TCEAL7 TCF15 TCF19 TCF21 TCF7L1 TDRD15 TDRD6 TECRL TEKT5 TENM1 TENM2 TEX11 TF TFAP2A TFAP2C TFAP2E TFEB TG TGFB1 TGFB1I1 TGFB2 TGFBI THBD THBS1 THBS2 THEMIS2 THRB THSD4 TICAM1 TIE1 TIMP4 TJP3 TKTL1 TKTL2 TLCD3B TLE2 TLL2 TLR10 TLR2 TLR3 TLR4 TLX3 TM4SF1 TM4SF4 TM6SF2 TMC1 TMC2 TMC3 TMCO4 TMEFF1 TMEM100 TMEM108 TMEM117 TMEM119 TMEM132B TMEM132C TMEM132E TMEM144 TMEM163 TMEM176A TMEM176B TMEM212 TMEM215 TMEM217 TMEM220 TMEM221 TMEM229B TMEM239 TMEM26 TMEM263 TMEM266 TMEM271 TMEM273 TMEM278 TMEM86A TMEM88 TMIE TMIGD3 TMPRSS13 TMPRSS15 TMPRSS2 TMPRSS5 TMPRSS6 TMPRSS7 TMT1A TNFAIP6 TNFRSF10A TNFRSF11B TNFRSF1A TNFRSF25 TNFRSF9 TNFSF10 TNIP3 TNMD TNNI2 TNNT2 TNS2 TOGARAM2 TOX TP73 TPBG TPD52 TPD52L1 TPO TPPP3 TRADD TRAF3IP2 TRAM2 TRANK1 TRAPPC5 TREM1 TRH TRHR TRIM17 TRIM22 TRIM25 TRIM38 TRIM48 TRIM5 TRIM55 TRIM56 TRIM58 TRIM7 TRIM71 TRIM9 TRIML2 TRMT9B TRPC3 TRPC5OS TRPM2 TRPM3 TRPM5 TRPM6 TSGA13 TSHZ3 TSPO TSPYL5 TTC22 TTC4 TTC6 TTLL6 TTPA TTYH1 TTYH2 TUB TUBB3 TULP2 TUNAR TUSC1 TVP23A TWIST1 TXLNB TYMS TYRP1 UAP1L1 UBA7 UGT8 UNC13B UNC13C UNC5A UNC93B1 USP2 USP6 UST UTS2 UTS2R VASN VAT1L VAV2 VAV3 VAX1 VAX2 VCAM1 VCAN VDR VEGFB VEPH1 VGLL2 VIM VIT VKORC1 VSIG1 VSNL1 VSTM1 VWA1 VWA3A VWA3B VWA5B1 VWC2 WBP2NL WDR38 WDR49 WDR7 WDR93 WFDC1 WFDC2 WFIKKN1 WFIKKN2 WIF1 WLS WNT10B WNT11 WNT2 WNT4 WNT7A WNT7B WNT9B WSCD2 WT1 WWC1 WWTR1 XAF1 XKR7 YBX2 ZAR1 ZBP1 ZBTB38 ZBTB8B ZC2HC1C ZCCHC24 ZDHHC23 ZFHX4 ZFP36L2 ZHX2 ZIC1 ZIC4 ZMYND15 ZNF233 ZNF365 ZNF385B ZNF385C ZNF385D ZNF391 ZNF469 ZNF474 ZNF492 ZNF521 ZNF703 ZNF747 ZNF804B ZNF860 ZPLD1 ZYG11A

Column: 41467_2021_22627_MOESM6_ESM.xlsx-Fig_6d-external_gene_name; 41467_2021_22627_MOESM6_ESM.xlsx-Fig_6d-hgnc_symbol
Genes (153): ABCB1 AGO1 ALPL ANKRD22 ANKRD30B ANOS1 APOBEC3F ARID3A ART3 ARX B3GALNT1 B3GNT8 BMF BRINP3 BTNL9 CA10 CADM1 CARD10 CCBE1 CCDC198 CCN3 CD55 CD8A CDC14A CDH18 CDH9 CH25H CLEC2L CLMP CNTN4 CNTNAP4 COL17A1 COTL1 CSGALNACT1 CYP26B1 CYP39A1 DHRS3 DPP10 DSC2 DUSP10 EDN1 EGFL6 EGFR EPHA5 F10 FAM81A FAM9A FOXA1 FOXA2 FSTL5 GABRR1 GBP2 GLB1L3 GLIS2 GPM6A GPNMB GREM2 GRIA2 GRIN2B GRM3 GUCY1A2 HAPLN1 HAS1 HLA-DRA HOMER3 HS3ST3B1 HSD17B2 IGF2BP1 IL32 IMPA2 INPP4B IRAK3 ITPRIP KCNK5 KCNMB2 KCNS3 KCNV1 KCTD16 KRT8 LAMP5 LHFPL3 LIFR LIN28A LIX1 LRRTM1 LRRTM2 MCF2 MEGF6 MELTF MUC19 MX1 MYBPC2 NAT16 NAV2 NHLRC1 NMBR NOS1 NPPB NPY5R NXPH1 OPRK1 PADI2 PAX8 PCP4L1 PDZRN3 PENK PEX5L PHGDH PI15 PRDM8 PRLR PTGER4 PYGM QPRT RARA RASGRF2 RASL11B RIT2 RPL17 RPL26 RTN4RL1 SBK2 SEMA3G SERPING1 SH3RF2 SINHCAF SLC35D2 SLC6A1 SORCS2 SSTR1 ST3GAL1 ST6GAL1 STC2 STXBP6 SYNPR TACR3 TAFA1 TBX3 TCEAL6 TENM1 THBD TIE1 TMEM132B TMEM88 TRH TTC6 TTLL6 UTS2 VAV3 VKORC1 VWA1 ZNF233 ZNF703

Column: 41467_2021_22627_MOESM6_ESM.xlsx-Fig_6d-Ensembl_gene_id
Genes (152): ABCB1 AGO1 ALPL ANKRD22 ANKRD30B ANOS1 APOBEC3F ARID3A ART3 ARX B3GALNT1 B3GNT8 BMF BRINP3 BTNL9 CA10 CADM1 CARD10 CCBE1 CCDC198 CCN3 CD55 CD8A CDC14A CDH18 CDH9 CH25H CLEC2L CLMP CNTN4 CNTNAP4 COL17A1 COTL1 CSGALNACT1 CYP26B1 CYP39A1 DHRS3 DPP10 DSC2 DUSP10 EDN1 EGFL6 EGFR EPHA5 F10 FAM81A FAM9A FOXA1 FOXA2 FSTL5 GABRR1 GBP2 GLB1L3 GLIS2 GPM6A GPNMB GREM2 GRIA2 GRIN2B GRM3 GUCY1A2 HAPLN1 HAS1 HLA-DRA HOMER3 HS3ST3B1 HSD17B2 IGF2BP1 IL32 IMPA2 INPP4B IRAK3 ITPRIP KCNK5 KCNMB2 KCNS3 KCNV1 KCTD16 KRT8 LAMP5 LHFPL3 LIFR LIN28A LIX1 LRRTM1 LRRTM2 MCF2 MEGF6 MELTF MUC19 MX1 MYBPC2 NAT16 NAV2 NHLRC1 NMBR NOS1 NPPB NPY5R NXPH1 OPRK1 PADI2 PAX8 PCP4L1 PDZRN3 PENK PEX5L PHGDH PI15 PRDM8 PRLR PTGER4 PYGM QPRT RARA RASGRF2 RASL11B RIT2 RPL17 RPL26 RTN4RL1 SBK2 SEMA3G SERPING1 SH3RF2 SINHCAF SLC35D2 SLC6A1 SORCS2 SSTR1 ST3GAL1 ST6GAL1 STC2 STXBP6 SYNPR TACR3 TAFA1 TBX3 TENM1 THBD TIE1 TMEM132B TMEM88 TRH TTC6 TTLL6 UTS2 VAV3 VKORC1 VWA1 ZNF233 ZNF703

Column: 41467_2021_22627_MOESM6_ESM.xlsx-Supplemenatry_Fig_13a-gene
Genes (99): ACTN4 ADD1 AFAP1 AGRN AP2A1 AP2B1 APLP2 APP ARHGEF7 ASPH ATP2A2 ATP2B1 ATP6V0A1 CADM1 CALD1 CAPRIN1 CARM1 CAST CDC42 CERS5 CLASP1 CLASP2 CLTA CTNND1 CUX1 DCAF5 DCTN1 DNM2 DTNA DYNC1I2 EEF1D EHBP1 EIF4G3 ENAH ENSA ERGIC3 EWSR1 EXOC7 FHL1 FLNA FNBP1 GANAB GNAS GRAMD1A GTF2I HDLBP HM13 IGSF3 IL1RAP KIF1A KIF1B KLC1 MAP4 MAP4K4 MORF4L2 MTA1 NAP1L1 NCOR2 NEO1 NHSL3 NRBP1 NRCAM NSMF NUMA1 NUP93 OCIAD1 PBX1 PDE4DIP PDLIM7 PFN2 PHC2 PHLDB1 PICALM PKM PRKCZ PTPRF PTPRS RAP1GAP RCAN1 RNF220 RPL15 SEC31A SEPTIN6 SH3GLB1 SLIT3 SON SPTAN1 TBC1D9B TPD52L2 TPGS2 TPM1 TPM3 TPM4 TPT1 TRIO TTC3 UBE2D3 UNC13B USP5

Column: 41467_2021_22627_MOESM6_ESM.xlsx-Supplemenatry_Fig_13a-hgnc_symbol; 41467_2021_22627_MOESM6_ESM.xlsx-Supplemenatry_Fig_13a-external_gene_name
Genes (98): ACTN4 ADD1 AFAP1 AGRN AP2A1 AP2B1 APLP2 APP ARHGEF7 ASPH ATP2A2 ATP2B1 ATP6V0A1 CADM1 CALD1 CAPRIN1 CARM1 CAST CDC42 CERS5 CLASP1 CLASP2 CLTA CTNND1 CUX1 DCAF5 DCTN1 DNM2 DTNA DYNC1I2 EEF1D EHBP1 EIF4G3 ENAH ENSA ERGIC3 EWSR1 EXOC7 FHL1 FLNA FNBP1 GANAB GNAS GRAMD1A GTF2I HDLBP HM13 IGSF3 IL1RAP KIF1A KIF1B KLC1 MAP4 MAP4K4 MORF4L2 MTA1 NAP1L1 NCOR2 NEO1 NHSL3 NRBP1 NRCAM NSMF NUMA1 NUP93 OCIAD1 PBX1 PDE4DIP PDLIM7 PFN2 PHC2 PHLDB1 PICALM PKM PRKCZ PTPRF PTPRS RAP1GAP RCAN1 RNF220 RPL15 SEC31A SH3GLB1 SLIT3 SON SPTAN1 TBC1D9B TPD52L2 TPGS2 TPM1 TPM3 TPM4 TPT1 TRIO TTC3 UBE2D3 UNC13B USP5
